Source: Rummagene, which extracts columns of genes from supplementary tables. Genes are given as human symbols even where the study used another organism, and not in the table's order.

Genes (527): ABAT, ABCD3, ABL1, ABRAXAS1, ACACA, ACLY, ACVR1B, ADGRB1, ADNP, ADNP2, ADRA1A, ADRA2B, ADRB2, ADTRP, AGT, AHR, AJUBA, ALOX12, ANKRD53, ANO1, ANXA3, APBA1, APOA1, APOE, APP, APPL1, ARB2A, ARFGAP2, ARG1, ARHGAP44, ARHGEF15, ARHGEF2, ARL3, ARRB1, ATAD5, ATF5, ATG3, ATOH8, ATP2A2, ATP2B1, ATP6V0B, ATP6V1C2, ATP8A2, AURKB, AUTS2, BAG4, BAMBI, BAX, BBS1, BCAP29, BIN1, BMP4, BMP7, BMPER, BNIP3, BRAF, BTK, C1QTNF12, CACNA2D2, CADM4, CALM1, CAPZA3, CASP8, CASP9, CASS4, CCL24, CCL25, CCL3L3, CCND1, CD36, CD47, CD84, CDADC1, CDC45, CDK5R1, CEMIP, CEP126, CEP131, CEP57, CEP72, CES2, CFD, CINP, CLCF1, CPT1A, CRIM1, CRTAM, CSDC2, CSGALNACT1, CSNK2A2, CTRB2, CXCL1, CXCL12, CXCR4, CYB5R4, CYFIP1, CYP26B1, CYP2J2, DAPK1, DAPK3, DBH, DCPH1, DCXR, DDB1, DDIT3, DDT, DDX11, DDX21, DDX25, DEFB114, DENND3, DHX36, DHX9, DIS3, DLX6, DMPK, DNAAF19, DNASE2, DNMT1, DPYSL3, DTX1, DUS3L, DUSP1, DUSP22, DYSF, EEF1A2, EFNA2, EFNB1, EIF2A, EIF2B4, EIF4A2, EPHA1, EPHB1, ERBIN, ETV5, EYA4, F2R, FA2H, FASTKD2, FAT1, FBXW11, FCER1G, FECH, FER, FERD3L, FGD1, FGF17, FGF2, FGFR4, FKBP1A, FLCN, FLRT1, FLT3LG, FLT4, FOLR1, FOXB1, FOXC1, FOXD1, FOXL1, FUT1, FUT3, FZD5, G6PD, GABPA, GABRA5, GAS6, GFAP, GGH, GHRHR, GLI3, GLP2R, GLRX2, GMFB, GMPPB, GNAS, GNL1, GORASP2, GP1BA, GPER1, GPR183, GPR33, GPS2, GRB10, GRN, GSG1L, H2BC5, H3C3, H4C5, HCAR2, HCFC2, HDAC2, HES1, HEXB, HEY1, HIF1A, HIP1, HLA-E, HNF4A, HNRNPU, HOXA2, HPCA, HRAS, HSP90B1, HSPA1A, HSPA6, HSPA8, HSPA9, HTR2A, HTRA3, IDI2, IFNA14, IFNA17, IFNA5, IFNK, IFT54, IGF1R, IGF2, IGFBP7, IHH, IK, IKBKG, IL12B, IL2, IL4, IMPACT, INPP5K, INSC, INSR, IP6K2, IRGM, ITGA5, ITGB2, JMJD6, JPH3, JUNB, KANK2, KCNA1, KCNAB1, KCNB1, KCNJ12, KCNQ1, KCTD13, KLF15, KLF4, KRAS, KRTAP13-3, KRTAP5-8, LALBA, LEMD2, LEP, LGALS3, LGR4, LHX4, LIMK1, LIPE, LOC102724197, LPA, LRP5, LUC7L, LUC7L3, LY96, MAGEA3, MAGI2, MAL, MAP1A, MAP6, MAPK1, MAPK12, MAPRE1, MARK4, MATN4, MECP2, MEOX2, MGMT, MISO1, MMP16, MMRN2, MOV10L1, MPV17, MSH2, MSN, MT3, MTHFR, MTIF2, MTMR7, MTNR1B, MTOR, MUC1, MVP, MYH13, MYL1, MYO5B, MYOM1, NCAPH2, NCK1, NCKAP1L, NCOA1, NCOA6, NCR3, NDUFB3, NDUFC1, NECAP1, NEK10, NF2, NGFR, NIPBL, NIPSNAP2, NKX6-1, NLRC5, NME2, NME3, NNAT, NOA1, NODAL, NOS1, NOS3, NOX4, NPNT, NPR2, NR1H4, NRG4, NRP1, NSFL1C, NTN1, NUCB1, NUDT10, NUDT15, NUP62, OBSL1, OFD1, OGT, OPN1MW2, OR2T3, OR4C12, OR52N4, OVOL1, OXTR, P2RX2, PAF1, PAN3, PAQR3, PCDHB9, PCM1, PDGFA, PEX10, PFKL, PHF10, PHF8, PIF1, PIK3R4, PIP5K1C, PKNOX1, PLAA, PLCB4, PLPP3, PLPP7, PLPPR5, POC1A, PPARA, PPM1F, PPP1CC, PPT2, PRC1, PRKAA2, PRKCA, PRKCB, PRKCE, PRKCZ, PROM2, PROX1, PSAP, PSMB6, PSMD9, PSME2, PTCD2, PTPN11, PTPN2, PTPRC, PVR, PYDC1, QDPR, RAB25, RAB40A, RAB4B, RAC3, RAMAC, RANBP2, RAP1A, RASA2, RASSF2, RB1, RBBP5, RBMY1B, RECQL4, RECQL5, REL, RESF1, REST, RGCC, RGS2, RGS9, RHNO1, RHOA, RHOG, RING1, RIPK1, RNF111, RNF115, RPL11, RPL30, RPL7, RPP21, RPS6KA6, RPS6KB1, RTEL1, RTP2, RTRAF, RYR2, S100A8, S1PR1, SAA1, SACK1D, SCARA5, SEMA4A, SERPINE1, SFRP1, SHH, SHMT1, SIRPG, SLC16A14, SLC25A38, SLC26A6, SLC30A5, SLC6A4, SLC6A5, SLC9A1, SLCO2A1, SLIT2, SLITRK3, SMAD1, SMAD4, SMAD7, SMPD1, SNAI1, SNAPIN, SNRPF, SORL1, SOS1, SOX18, SPACA1, SPOCK3, SRC, SREBF1, SREBF2, SRRM4, ST3GAL5, STARD4, STK11, STS, STX3, STXBP4, SUPT5H, SVIP, TAF1L, TAF7, TAOK2, TBK1, TBXAS1, TCF3, TDRD5, TEX10, TGFB1, TH, THBS1, THBS4, THOC5, TLE4, TLR4, TMEFF2, TMPRSS15, TMPRSS6, TMSB4X, TNF, TNFRSF10B, TPM1, TRAK2, TRIM54, TRIM72, TRPC4AP, TRPV3, TRPV4, TSC2, TTBK1, TUBB8, TULP3, UBE2L3, UBE2N, UGGT2, UGT1A1, UIMC1, VCX, VEGFA, VEGFB, VNN1, VRK1, VRK3, VTA1, WFDC1, WNT3A, WNT4, WNT7A, WWOX, WWTR1, XYLB, YBX3, YOD1, YWHAE, ZBTB7B, ZC3H12A, ZCCHC8, ZEB2, ZFP36L1, ZGPAT, ZMYND8, ZNF568, ZP3, ZPR1
Column: bt-30-1-98-supple2.xlsx-GO_BP-Unnamed_251

Genes (524): A2M, ABL1, ABR, ACE, ACOT13, ACSBG2, ACTN4, ACVR1, ACVRL1, ADAM9, ADAMTS9, ADGRB1, ADGRE2, ADORA2A, ADRA2B, AGER, AGL, AGTR1, AHI1, AIMP1, ALDOB, ALG6, ANK2, ANKH, ANXA3, AP1AR, AP2B1, AP3B1, AP3D1, APBA2, APBB1, APIP, APOD, APOH, APP, APPL1, ARHGAP1, ARHGAP18, ASAH1, ASPA, ATAD5, ATF2, ATP2A2, ATP2B2, ATP6V0D2, ATP6V1G2, ATP6V1H, ATP7A, ATP8A2, ATP8B1, B2M, B3GNT7, B4GALT1, BAG3, BAIAP2L1, BAK1, BARX2, BAX, BBS2, BCL2, BCL2L1, BLOC1S3, BMAL1, BMP4, BRINP1, BRSK1, BTK, C1QA, CACNA1A, CALB1, CAMTA1, CARD8, CASP2, CATSPER3, CBFB, CBS, CCL2, CCL25, CCNA2, CCNB1, CCND1, CCNYL1, CD4, CD46, CDK12, CDK5RAP2, CDT1, CEACAM1, CELSR1, CEP131, CFC1B, CFLAR, CHD5, CHMP2B, CHMP4C, CIAO2A, CIPC, CNTN6, COCH, COPRS, CORO1B, CSNK2B, CTC1, CTDNEP1, CTDP1, CUEDC2, CX3CL1, CX3CR1, CYB5B, CYLD, CYP7B1, DACT1, DAPK3, DCN, DCT, DEFA1, DEFB115, DGKI, DMXL1, DNAAF19, DNAI1, DNMT3A, DNMT3L, DPCD, DRD1, DRD2, DYRK2, E2F1, ECM2, EDN1, EFNA3, EFNB2, EGFR, EGR3, EIF2A, EIF2B2, EIF2B5, EPHA3, EPHB2, ERBIN, ERLEC1, ESR1, EVI2B, EXOSC9, EYS, F2RL1, FAM111A, FASLG, FBXL16, FBXO33, FBXW11, FBXW5, FCER2, FERMT1, FES, FGF1, FGF12, FGF16, FGF18, FGF8, FGG, FKBP1B, FKBP8, FLT1, FOLR1, FOXD2, FOXG1, FOXJ1, FOXO4, FPR1, FURIN, FUT2, FUT5, FXN, FXYD2, FYB1, FYN, FZD3, GABPA, GABRB2, GADD45A, GAL, GATA1, GCG, GCLC, GDPGP1, GIPR, GIT1, GLRA1, GLTP, GLUL, GNAI2, GNS, GOLGA7B, GPC4, GPR155, GPR35, GPX1, GRB14, GRIK5, GRM5, GSDME, GSN, GSX2, H2BC3, H3C6, H4C13, HAAO, HACL1, HAVCR2, HDAC1, HDAC10, HECW2, HELLS, HES5, HEY2, HFE, HIGD1A, HLA-F, HLA-G, HMGCL, HNF1B, HNF4G, HRG, HSP90AB1, HSPA1B, HSPA5, HSPA8, HTR2B, HTR3E, IAPP, ID2, ID3, IFNA16, IFNA21, IFNA6, IFNL1, IGF2, IGSF21, IL18, IL2, IL21, IL4R, IL7, IRF2BP1, ISL1, ITGB1, ITGB3, KANK3, KBTBD8, KCNA2, KCNC2, KCNS1, KDM6B, KIF14, KIF17, KIF26A, KISS1, KITLG, KLB, KLHL42, KMT2B, KMT5A, KPNB1, KRT8, KRTAP23-1, LAMTOR3, LGALS16, LGALS9, LLGL1, LOC102724197, LPAR1, LPO, LRP5, LRRFIP1, LYAR, LYN, MAFB, MAGED1, MAP1A, MAP1B, MAP2K6, MAP3K7, MAPK3, MAPT, MARK3, MAU2, MAZ, MED1, MED12, MGRN1, MINDY4, MMD, MPP1, MSRB2, MSX1, MT3, MTF2, MTOR, MTTP, MYB, MYC, MYL2, MYOC, MYOCD, NAPG, NCBP2, NDUFAB1, NDUFAF6, NDUFB4, NDUFC2, NECTIN2, NEUROG1, NHERF1, NIPBL, NKAP, NKX6-1, NLGN1, NME4, NOCT, NOS2, NOS3, NOTCH1, NPY2R, NR1D2, NR2E1, NR3C2, NR4A1, NRCAM, NSF, NSUN2, NT5C3A, NUCLEOLIN, NUDT1, NUMA1, NUP85, OR10R2, OR56B2, ORM1, OVOL2, P2RX4, P4HTM, PAK1, PAM16, PARL, PCDHB6, PCID2, PDCD1LG2, PDCD2, PER2, PEX12, PEX19, PEX2, PFDN5, PFKM, PHB1, PIGL, PIK3R3, PINK1, PKMYT1, PKP4, PLA2G4F, PLA2G6, PLCL1, PLOD3, PLPP6, PLXNB2, POGLUT1, POU3F4, PPP2R3C, PRDM12, PRKAB2, PRKCD, PRKCG, PRKCZ, PRMT1, PRPF19, PSMB10, PSMB7, PSMD10, PSMF1, PSRC1, PTEN, PTGER4, PTPRD, PTPRJ, PURG, RAB11A, RAB1B, RAB24, RAB7A, RANGAP1, RARA, RARG, RASGRF1, RBM24, RBMY1B, RBMY1J, RDH10, RDX, REC114, RELL2, RFK, RGS4, RHOA, RIMS1, RIN2, RMI1, RNF135, RNF207, RNF4, RNPC3, ROCK2, RPL39, RPL7, RPL7A, RPS6KA1, RTN4, S100A8, SAMHD1, SCARB1, SCN1A, SEC16A, SERPINB1, SERPINB3, SERPINC1, SF3B6, SFRP1, SFRP2, SGK3, SH3TC2, SHMT2, SHPK, SIGIRR, SIRT1, SLAMF8, SLC22A13, SLC22A31, SLC25A5, SLC34A1, SLC6A19, SLC9C1, SLCO1A2, SMAD2, SMARCC1, SMURF2, SNRPG, SOAT1, SOCS5, SOD1, SOX4, SP100, SPAST, SPIRE1, SRF, SRGAP2C, SSNA1, STAT5B, STK11, STK3, STK33, STX4, SULF1, SUV39H2, SYK, TAB3, TAF1, TAL1, TANC2, TDP2, TESC, TFAP2B, TGFB2, TGIF2, THRB, TIAM1, TLX2, TMEM117, TMPRSS4, TNF, TNFRSF11A, TNR, TPTE, TPX2, TRAF2, TRAF3, TRAPPC12, TRIM15, TRIM32, TRIM62, TRPC1, TRPV1, TULP1, TWSG1, UBASH3B, UBE2B, UBE2G2, UBE2K, UBE2L5, UBE2N, UBE2V1, UNC45A, UNC5A, UNC5B, USP17L8, UTP3, VARS1, VIL1, VPS13C, VRK2, VTI1A, WBP2NL, WDR75, WFDC8, WHRN, WNT1, WRAP53, XK, ZBTB49, ZBTB7C, ZDHHC6, ZNF568, ZNF703, ZP4
Column: bt-30-1-98-supple2.xlsx-GO_BP-Unnamed_252

Genes (519): ABAT, ABL1, ABL2, ABR, ACER2, ACSL1, ACTN2, ACTR3B, ACVR1, ADAMTS9, ADORA2B, AGTR2, AJUBA, AKAP5, AKR1C1, ALOX12, ALOX12B, ANK3, APAF1, APBB2, APC, APOA1, APOBEC3F, APOC1, APP, ARID4A, ARL3, ASPM, ASS1, ATAD5, ATG16L1, ATP2B3, ATP2B4, ATP5MF, ATP5PF, ATP6V0A1, ATP6V1C2, AXL, B2M, B4GALT5, BBS12, BBS4, BCL2, BCL9, BCOR, BGLAP, BHLHE40, BID, BIN3, BMP7, BMP8A, BMPR1A, BMPR1B, BRCA2, BRINP3, BRIP1, C1QBP, C1QL4, C9orf78, CACNA1B, CALM3, CARD8, CARMIL1, CASQ1, CAT, CCAR2, CCDC87, CCL3, CCN3, CCNYL1, CD276, CD38, CD74, CDC42, CDH1, CDH20, CDKAL1, CENPT, CFLAR, CHMP3, CLDN12, CLDN18, CLEC16A, CNIH2, CNKSR3, CNST, CNTNAP1, CNTNAP2, COQ4, CORO1B, CPEB3, CPNE1, CREBL2, CRTAM, CTSH, CTSS, CXCR1, CYP3A4, DAB2IP, DARS1, DDIT3, DECR2, DEFA3, DEFA4, DEFB1, DEFB116, DHX36, DIO3, DNAJB9, DNMT1, DNMT3B, DOC2B, DOK6, DPCD, DRC2, DRD2, DSCAM, DSE, DUSP1, DUSP22, DXO, DYNLL1, DYSF, DZIP1, E2F4, EDN1, EDN2, EFNA4, EGF, EGLN1, EGR1, EHMT1, EIF2B5, ELOVL3, EN1, EPHA4, EPPIN, EXOSC10, EZH2, EZR, FAM20C, FAM3A, FASLG, FBXW2, FCGR1A, FERMT1, FGF1, FGF14, FGF2, FGF7, FGR, FLRT2, FLRT3, FOLR2, FOXC2, FOXJ1, FPR2, FUT3, FUT6, FUZ, FXN, FYN, GABRA1, GATA2, GBP6, GCK, GDF15, GGPS1, GHRH, GLI2, GLRA2, GNAI3, GOLPH3L, GPATCH3, GPI, GPLD1, GPR35, GPR37, GPX4, GREB1L, GRIA1, GRIK5, GRIN1, GSPT1, GSTO1, H3-3A, H3C11, H4C7, HABP4, HAND1, HAVCR2, HDAC8, HES5, HEY2, HFM1, HGF, HGSNAT, HIPK1, HK3, HLA-G, HMGB1, HMGCR, HMGN3, HMMR, HNRNPD, HRAS, HSBP1, HSP90AA1, HSP90B1, HSPA5, HTR2C, IBTK, ICOSLG, IFNA17, IFNA7, IFNAR1, IFT172, IFT54, IGF1, IGFBP1, IGL, IGSF11, IL20RB, IL6, ILK, INO80E, ITGB8, ITPR3, JARID2, JPH3, KAT2B, KCNA3, KCNS2, KDM6A, KIT, KLF4, KLHL15, KLHL20, KLK14, KRT1, KRT8, KRTAP6-1, LCT, LIMS2, LIN28A, LMBRD1, LMCD1, LMO1, LMX1A, LRP2, LRRC26, LSM14A, LTC4S, MAP1B, MAP2, MAP2K1, MAP3K20, MAP3K7, MAPK1, MAPK14, MAPK15, MAPK3, MCFD2, MCL1, MECOM, MED1, MEF2C, METTL21C, MFN2, MIEF1, MIF, MMD, MPC2, MSRB2, MSX2, MTDH, MTNR1B, MYB, MYD88, MYF5, MYL3, MYOD1, NBEAL2, NCAPH, NDUFB5, NDUFS1, NDUFS6, NFE2, NFE2L2, NGEF, NIPBL, NLRP7, NNMT, NOC2L, NOTCH1, NPHP1, NPHP3, NPPA, NPTX1, NR1H2, NR4A2, NRCAM, NRP1, NTF3, NTRK1, NUGGC, NUMB, NUP37, NVL, ONECUT2, OPA1, OR2T29, OR4C3, OR51V1, OR52N5, OR6V1, ORM2, OTUB1, P2RX7, PAK2, PAK3, PAXIP1, PCDHB4, PCSK6, PDXP, PDZD7, PELI1, PEX13, PFN1, PFN2, PGAP1, PGLYRP1, PGLYRP4, PHACTR1, PIAS4, PICK1, PIGB, PIK3CG, PIPOX, PLCG1, PLPP3, POFUT1, POLL, POLR1H, POLR3H, PPAT, PPIL1, PPP1R12A, PPP1R1A, PRDM13, PRKAG2, PRKAR2B, PRKCD, PRMT6, PRPF40A, PRSS36, PSMB8, PSMD11, PTGFR, PTPRC, QSOX1, RAB20, RAB21, RAB27A, RAB3GAP2, RAI14, RAPGEF1, RARB, RARRES2, RASA1, RASA3, RB1, RBM46, RBMY1D, REXO4, RFPL1, RGS1, RHBDD1, RHNO1, RHOA, RHOB, RHOBTB3, RHOC, RHOF, RIC1, RIPK2, RNF144B, RNF207, RNF6, ROCK1, ROM1, RPF2, RPL7A, RPL8, RPS19, RPS6KA3, RUBCN, SAR1B, SAV1, SBNO2, SCARA5, SCARF1, SCGB3A1, SCN1B, SDC4, SELENOS, SELP, SEMA5A, SFRP2, SFRP4, SGPL1, SGTA, SHC2, SIN3A, SIPA1, SIRT2, SIRT4, SKI, SLC22A1, SLC25A10, SLC25A6, SLC2A8, SLC5A6, SMAD3, SMAD4, SMC3, SMC5, SNAP25, SNAPIN, SNX6, SOCS7, SOD1, SORL1, SOS1, SOX4, SP100, SP3, SPAG4, SPTA1, SRGAP1, STAT6, STK10, STK24, STK4, STMN1, STXBP1, SUFU, SULF1, SULT1A4, SUMO1, SVBP, SYK, SYT12, TAF1, TAF9B, TANC1, TAOK3, TBC1D13, TCF21, TCF7L2, TCL1A, TCP1, TEAD2, TFR2, TFRC, TGFB1, THY1, TIAM1, TICAM1, TIGD5, TIMELESS, TIPE2, TMEM14B, TMEM64, TMOD4, TMSB4X, TNF, TNFRSF14, TNRC6A, TP53, TP73, TRAF6, TRAPPC1, TRIM24, TRIM27, TRPC6, TSPO, TTBK2, TUBB2B, TUSC3, TYR, UBASH3B, UBE2V1, UBR2, UBXN1, UCHL5, USP10, USP13, USP14, USP17L7, USP48, UTP15, VEGFA, VIP, VPS4B, WARS1, WASHC5, WDR19, WIZ, WNK1, WNT2, WNT3A, WNT5A, XCL1, XIAP, YWHAE, YWHAH, ZNF462, ZNF609
Column: bt-30-1-98-supple2.xlsx-GO_BP-Unnamed_253

Genes (513): A2M, ABCB1, ACE2, ACKR3, ACO1, ADAMTS12, ADCY4, ADIPOQ, ADRB3, AGT, AICDA, AKAP12, AKR1C2, ALDH3B1, ALOX12, ALOX15B, ANKRD1, ANO8, AP1G1, APAF1, APLNR, APOA2, APOE, ARCN1, ARF1, ARHGAP4, ASCL1, ASPM, ATF1, ATF3, ATG13, ATP6V0D2, AXL, BAD, BCAS3, BDNF, BHLHA15, BMPR1A, BMPR1B, BOD1, BRCA1, BRSK2, BST1, BUB1, CACNA1B, CACNA1C, CACNB2, CACNG7, CAD, CAMKMT, CARTPT, CASK, CASQ2, CAV1, CCDC40, CCDC88B, CCL5, CCL7, CCN1, CCN3, CCND3, CCNE1, CD40, CD84, CDC25B, CDC7, CDK14, CELSR3, CEP83, CFD, CLDN10, CLEC4C, CNOT1, CNOT9, COA8, COL5A3, CORO1B, COX4I2, CPT1A, CRIPTO, CSE1L, CSPG4, CST1, CTDNEP1, CTNNBIP1, CX3CL1, CXCL9, CXCR1, CXCR2, CYP39A1, DAZ1, DCSTAMP, DDI2, DDX3X, DDX4, DDX5, DECR1, DEFB114, DEFB119, DEFB4A, DEK, DERL3, DET1, DIO2, DLD, DLG1, DNAH17, DNAJA1, DNM3, DOC2A, DOK2, DPM2, DPP4, DR1, DRC4, DRD1, DRD3, DSTYK, DTX3L, DUSP3, DVL1, DYNLL1, DYNLT2B, E2F6, EDN2, EEF1A1, EFNA5, EIF2S2, EN2, ENPP1, EPHA5, EPHB3, EPPIN, EXOSC7, EYA1, EZR, F3, FAM3B, FBF1, FBXO7, FBXW7, FGD2, FGF2, FGF7, FGF8, FGFR2, FHL1, FKTN, FLG2, FLRT2, FLT3, FLT3LG, FOSL1, FOXF2, FRAS1, FSCN3, FUT4, FUT7, G0S2, GABRB1, GALR2, GAMT, GAPDH, GAS6, GATA3, GCLC, GDF15, GGA1, GHRHR, GINS2, GIT1, GLI3, GLRB, GNAQ, GORASP1, GPR143, GPR4, GPS1, GPX8, GREM1, GRHL2, GRIA1, GRIA2, GRID2, GRIN1, GRIN2A, GSN, GSS, H3-3B, H3C8, H4C14, HAND2, HDAC11, HEBP2, HERC4, HERC5, HHEX, HIF1A, HLA-DMB, HLX, HMGB1, HMGCS1, HNRNPM, HNRNPU, HPRT1, HRG, HSD17B12, HSF1, HSP90AB1, HTR1B, HTRA2, IAPP, ICAM1, ID1, IFIT2, IFITM5, IFNA21, IFNA8, IFNAR2, IFNLR1, IFT122, IFT172, IGF2, IGFBP2, IGFBP5, IGLL1, IL1A, IL21, IL6R, INS, INSR, INTS12, JAK1, KALRN, KCNA4, KCNS3, KCTD14, KDM1A, KDM3A, KIFC1, KLB, KLK12, KLRK1, KRT19, KRTAP6-2, LBP, LDHB, LEP, LGMN, LIAT1, LMTK2, LOXL3, LPAR3, LRP1, LRP8, LSM7, LSS, LUC7L, LYN, MACROH2A1, MAFB, MAP2, MAP2K2, MAP3K12, MAP3K7, MAP4, MAPK1, MAPK11, MAPK3, MARK4, MDM2, MEF2C, MEIOC, MICU3, MKS1, MND1, MORC2, MSN, MTHFD1, MTM1, MTMR3, MTOR, MUC5B, MUS81, MUSTN1, MVP, MYCL, MYH11, MYL4, MYO1C, NACC2, NCAPG2, NCOA1, NCOA6, NDFIP1, NDST3, NDUFB6, NDUFS2, NEDD4, NEK7, NF1, NFE2L1, NFE2L2, NINL, NIPAL1, NKX2-5, NOG, NOP53, NOS1, NPHS1, NPTN, NPY2R, NR2E1, NR4A3, NR5A1, NRCAM, NRG1, NSF, NTRK2, NTSR1, OAZ1, ONECUT1, OPHN1, OPRK1, OR2A12, OR4S1, OR52N2, OR8D1, OSM, P2RX7, P2RY8, PAK3, PALLD, PAQR7, PBK, PCDHB3, PCSK9, PDCD1, PENK, PEX14, PHPT1, PICALM, PIEZO1, PIK3CA, PIK3R5, PIM3, PKD1, PLAAT4, PLCH2, PLN, POLR1A, POMT2, POU4F3, PPM1E, PPP1R12B, PPP1R1B, PPP1R1C, PPP1R2, PPP1R9A, PRKAA1, PRKAG2, PRKCI, PRKCQ, PRKD1, PROCA1, PRPS1, PSMB9, PSMD12, PTEN, PTGER4, PTGIR, PTGR1, PTGS2, PTK2B, PTN, PTPN20, PTPN22, PTPN3, PTPRC, PTPRJ, PTTG1, PUM2, PYDC1, RAB1A, RAB23, RAB39A, RAC1, RAC3, RAD21, RALB, RBBP5, RBMY1E, RBPJ, RELB, RGS2, RGS4, RHOA, RHOC, RING1, RIOK2, RIOK3, RIPK2, RLF, RNF207, ROBO1, ROCK1, ROCK2, RORA, RORB, RPF2, RPL8, RPL9, RPP25, RPS6KA5, RPS7, RSPO1, RTF1, RTP2, RUFY3, RUNX2, RYR1, S100A7, SART1, SCN2B, SCRIB, SDR16C5, SEC14L1, SEMA5A, SEMG1, SERPINA5, SETX, SFRP5, SHFL, SIRT1, SIX1, SIX4, SKIL, SLC16A8, SLC25A14, SLC38A9, SLF1, SLIT3, SLURP1, SMAD4, SNCA, SORL1, SP1, SPHK1, SPI1, SPRED2, SPTAN1, SRC, SRI, SSB, STAT3, SUPT3H, SUPT6H, SVIP, SYK, TBX19, TBX20, TCAP, TECR, TEK, TEX11, TGFB1, TIAM1, TIMP2, TMOD3, TMSB4X, TNFRSF1A, TNFSF12, TNKS2, TNN, TP53BP2, TPD52L1, TRAF7, TRIAP1, TRIM2, TRIM58, TRIP13, TRPC5, TRPM2, TRPV4, TSC1, TSPO, TSPOAP1, UBE2A, UBE2V2, UCK1, UCN, UGT3A2, UMODL1, UROS, VAMP1, VAMP8, VAPA, VCP, VEGFA, VEGFD, VTCN1, WNK4, WNT1, WNT4, WNT5A, WWC1, XKR7, XPO7, XRCC6, YBEY, YTHDF3, ZC3H12A, ZMIZ1
Column: bt-30-1-98-supple2.xlsx-GO_BP-Unnamed_254

Genes (521): AADAT, ABCB4, ABCG1, ACAT1, ACTR3B, ADAMTS1, ADAMTS12, ADAMTSL2, ADGRA2, ADIPOQ, ADRA2C, AFF3, AHSG, AICDA, AIF1, AIFM2, AKAP6, ALDH5A1, ALLC, ALOX15B, ALPL, AMIGO1, ANG, ANGPTL8, ANK2, ANKRD7, AP1G1, APC, APLN, APOA4, APOC2, APP, AR, ARF1, ARHGAP5, ARHGEF38, ARRB1, ARRB2, ARTN, ASIC1, ASIC2, ASPM, ATF4, ATG14, ATP1A1, ATP2B4, ATP2C1, ATP6AP1, ATP6V0C, ATP6V0E1, ATP6V1A, ATP6V1C2, ATRX, B9D1, BAD, BAG4, BAX, BCL2, BCL3, BCL6, BECN1, BIRC2, BMP2, BMPR2, BRAF, BTF3, BTK, BUB1B, C3, C3AR1, C6orf120, CABYR, CACNA1C, CACNA1D, CACNB3, CASP9, CAV1, CAV2, CAV3, CCDC40, CCDC47, CCK, CCN1, CCN2, CCNB2, CD2, CD40LG, CDC45, CDCA2, CDHR3, CEP131, CEP290, CEP41, CLDN8, CLEC4A, CLEC4E, CLEC5A, CLIC3, CLIC4, CLSTN1, CNOT1, CNOT8, COG7, CORO1B, CORO1C, CREB1, CSAD, CST2, CTCFL, CUL3, CXCL6, CXCR2, CYB5A, CYP4A11, DAB2IP, DAZL, DCHS1, DCP2, DCTN4, DDR2, DDX11, DDX6, DEFB121, DHX36, DHX9, DIO3, DLG3, DLST, DNAJA1, DOCK8, DPT, DRD2, DRD3, DUOXA2, DUS2, DVL1, DYRK3, DZIP1, E4F1, EDC3, EDN3, EEF2, EFNB1, EIF4E1B, ENDOV, ENG, EPHA7, EPHB4, EPN2, ESPL1, ETFBKMT, EXO1, EYA2, FANK1, FBXW7, FCGR2A, FGF10, FGF18, FGF7, FGF8, FKBP1A, FKBP1B, FLRT1, FLT4, FOXO1, FOXO3, FOXS1, FPGS, FSHB, FUT5, GABRB2, GABRB3, GAK, GATA1, GDF7, GDNF, GFM2, GHSR, GLIS3, GLRX, GNA12, GNA14, GNAT1, GOLGA4, GPR107, GPR157, GPR183, GPRASP3, GPS2, GRIA2, GRID1, GRIN1, GRIN2A, GRIN2B, GRN, GSTZ1, GTPBP4, GUCY2D, GXYLT2, H1-1, H2AB3, H3C12, H4C15, HCN1, HDAC3, HIF1A, HLA-F, HMGA1, HMGB1, HMGCS2, HNRNPA1, HNRNPU, HPN, HSP90AA1, HSPA1L, HSPD1, HTR2A, ICAM1, ID1, ID2, IFNA10, IFNAR2, IFNB1, IGFBP3, IGFBP4, IHH, IKBKB, IL13, IL1B, IL20, IL34, IL6ST, INSR, IZUMO1, JPH2, JPH4, JUN, KCNA5, KLF10, KLF13, KLF4, KRT19, KRT9, KRTAP5-5, KRTAP6-3, LATS1, LCN2, LDAH, LDHC, LDLRAP1, LMOD1, LRP4, LSM8, MAP2K6, MAP3K5, MAP6, MAPK11, MAPK8, MAPKAPK3, MC4R, MED1, MEGF8, MEN1, METTL8, MFNG, MIA3, MLYCD, MME, MMP1, MPC1, MSH6, MSR1, MTDH, MTOR, MUC13, MUC20, MVD, MYF5, MYL5, MYMK, MYO18A, MYO1E, MYO1G, NAA50, NAP1L1, NASP, NCBP1, NCK1, NCK2, NDFIP1, NDUFB7, NDUFS3, NECTIN2, NEK4, NFATC1, NLGN1, NLGN3, NME1, NOD2, NOS2, NOX4, NPC1, NR4A3, NRTN, NSFL1C, NTRK1, NTRK3, NUDT12, OAZ2, ODF2L, OGG1, OGT, OLIG3, OPRL1, OPRM1, OR2A1, OR52E6, OR6V1, OR8D2, OTC, P2RX1, P2RX7, PCBP2, PCDHB2, PCID2, PDE4D, PERP, PFN1, PHGDH, PHYH, PI15, PIK3R1, PINK1, PKD2, PLAA, PLCE1, PLEKHG4B, PLEKHM3, PLPP4, POLM, POLR2D, PPP1R35, PPP1R3C, PPP3CB, PRDM12, PRDX2, PRF1, PRICKLE1, PRKAA1, PRKAA2, PRKACA, PRKCA, PRKCD, PRKCQ, PRKCZ, PRKDC, PRPS2, PSAP, PSMB10, PSMD13, PTAFR, PTH1R, PTK2B, PTPN22, PYGO1, RAB1A, RAB6A, RAC2, RAD23A, RAN, RAP2B, RAP2C, RAPGEF1, RARA, RASGRP3, RBM22, RBM23, RBMY1J, RCAN1, RCOR1, RDX, REC8, REEP1, RGS3, RHOC, RHOJ, RILP, ROBO2, ROCK1, RORB, RP1, RPL10, RPL9, RRP1B, RTN4R, RTP4, RUNX1, RXRA, RYR2, S100A7, S100A8, SASH1, SASH3, SCARA5, SCN2A, SCN4A, SDC1, SELENOK, SEMA3B, SEMA5A, SEMA7A, SEMG2, SERPINB3, SERPINF1, SFTPA2, SHISA6, SIK2, SIRT1, SIRT2, SLC30A8, SLC38A5, SLC39A13, SLC52A2, SLIT2, SMARCA2, SMG1, SNRNP200, SNX33, SOCS5, SOD2, SOX17, SP1, SPANXA1, SPN, SPRED2, SPRY4, SPTB, SPTLC2, SRC, SREBF2, SRSF9, SSNA1, SSTR4, STAT3, STMN1, STOML2, STOX1, STXBP4, STXBP6, SYK, SYT17, SYTL4, TACSTD2, TAX1BP1, TBC1D8B, TBX21, TESC, TESPA1, TFAP2A, TICRR, TKFC, TLE5, TLR3, TLR4, TMC8, TMF1, TMOD1, TMOD2, TNFAIP1, TNFRSF11A, TOMM20, TOR1A, TOR1AIP1, TP53I3, TP73, TRAF2, TRAF7, TRAK2, TRIB3, TRIM24, TRIM32, TRIM58, TRMT11, TRPC6, TRPV1, TRPV4, TSC1, TSC2, TSPAN12, TUBGCP6, UBE2B, UBE2S, UBE3A, UBL4B, UCN2, UIMC1, UMODL1, UNC13A, USP14, USP17L1, USP22, USP38, VAMP2, VEGFC, VPS37A, WBP2NL, WDR18, WNK3, WNT1, WNT5A, WNT6, XBP1, YWHAB, ZC3H12A, ZFP36, ZFP36L1, ZHX2, ZNF366, ZNF683, ZPR1, ZRANB3
Column: bt-30-1-98-supple2.xlsx-GO_BP-Unnamed_255

Genes (514): AAAS, AARS2, ABLIM3, ABR, ACACB, ACTN3, ACVRL1, AGT, AHI1, AIFM1, AIG1, AK8, AKR1B1, AKR7A3, ALDH1A2, ALK, ALPL, ANGPTL4, ANK3, ANKRD6, APBB1IP, APC, APOA1, APOB, APOBEC3H, APOC3, APP, ARG1, ARHGAP6, ARHGEF2, ARHGEF7, ATM, ATN1, ATP1A2, ATP5F1A, ATP6V1B1, BABAM2, BACE1, BAD, BARHL2, BATF3, BBS1, BBS12, BCL6, BHLHA15, BLOC1S6, BMAL1, BMP3, BMP4, BMPER, BOLL, BRD4, BTN1A1, C1GALT1C1L, CACNA1D, CACNA1E, CAD, CAPRIN1, CARD11, CARD18, CARS2, CARTPT, CASP2, CASP3, CASQ2, CAV3, CBFA2T2, CBFB, CBLL1, CCAR1, CCAR2, CCDC47, CCL2, CCNE2, CCNY, CD177, CD27, CD4, CDC42, CDH19, CDKL2, CELA2A, CEP152, CEP290, CERS6, CHCHD10, CHMP1A, CHMP6, CISD2, CLCA4, CLCF1, CLDN6, CLEC4C, CLEC4D, CNOT3, CNOT7, COBL, CPAP, CPLX4, CPSF3, CPT1B, CRACR2A, CREB3L1, CREBBP, CRY1, CSK, CST3, CTH, CTSS, CXCL10, CXCL11, CXCL16, CXCR3, CYB5R2, DAB1, DCHS1, DCXR, DDAH1, DDAH2, DDR2, DDX11, DDX6, DDX60, DEFA1, DEFB123, DHX9, DLG4, DLGAP5, DNAJA3, DRD2, DRD3, DTX3L, DVL2, DYNLL1, DYRK3, E2F1, ECT2, EDA, EDNRA, EFNB1, EFNB2, EGFR, EHHADH, ENDOG, ENHO, ENPP3, ENSA, EP300, EPHB3, EPHB6, EPS8L1, ERMN, ERRFI1, EYA3, FADS2, FBXL20, FBXL3, FBXO21, FBXO7, FCGR2B, FEZF2, FGF10, FGF16, FGF8, FGFR1, FHIT, FKBP4, FLRT2, FOXO1, FOXO3, FOXP3, FRZB, FURIN, FUT6, FYN, GABRB3, GAR1, GAS6, GATA1, GATA2, GCSAM, GDF5, GH1, GMFG, GML, GNAI3, GNAT3, GPC1, GPM6A, GRB2, GRIA3, GRID2, GRIN2B, GRIN2C, GRWD1, GSKIP, GTF2A2, H1-0, H1-6, H3C10, HAP1, HAS1, HCFC1, HDAC10, HDAC3, HECW2, HES5, HFE, HK1, HK2, HMGA2, HMGCS1, HNRNPA2B1, HNRNPF, HRG, HSF1, HSP90AB1, HSPA1A, HSPA8, HTRA1, ID3, IFIH1, IFNA13, IFNB1, IFNG, IFT38, IGFBP4, IL13, IL1A, IL1B, IL1RN, IL26, IL7, INO80, INPP5D, IRAK1, IRAK4, IRGM, ITGA4, IWS1, JUNB, KCNA2, KCNA6, KDM1A, KDR, KITLG, KRTAP19-2, KRTAP5-2, LAMA3, LAMA5, LARGE1, LCK, LDLR, LDLRAP1, LEP, LIG1, LIMS2, LMOD3, LPAR3, LRP6, MAK, MAP4K4, MAPDA, MAPK1, MAPK11, MAPK9, MAPT, MBD3, MECP2, MET, METRN, MFHAS1, MICAL2, MLLT6, MMP9, MPL, MSX2, MTOR, MUS81, MVK, MYH10, MYL6, MYMK, MYOC, MYOCD, NAA11, NAP1L2, NAV3, NBN, NCBP2L, NDEL1, NDUFB8, NDUFV1, NEB, NECTIN3, NEDD4L, NF1, NFATC2, NFE2L2, NHLRC3, NKAIN3, NLRP6, NOS3, NOX1, NOX3, NR1D1, NR5A2, NTRK1, NTRK2, NXN, NYAP1, OMG, ONECUT1, OPHN1, OPRK1, OPRL1, OPRM1, OR2A12, OR51F1, OR52E8, OR8B4, ORM1, OSBP, OSBPL2, OXT, P2RY1, PARP9, PARVB, PDCD1LG2, PDGFD, PECR, PER3, PGF, PHB1, PIK3R1, PIK3R5, PIK3R6, PIN1, PITPNA, PKD1L1, PLA2G1B, PLA2G2D, PLCB1, PLXNA4, POGLUT2, POMC, PPM1E, PPP1R3D, PPP2R3C, PPP3CC, PRKAA2, PRKCE, PRKCZ, PRL, PRMT2, PRNP, PROX1, PRPF19, PRPSAP2, PSMA1, PSMC1, PSMC2, PSME4, PTAFR, PTEN, PTGS2, PTPN23, PTPN6, PTPRG, PUM2, PVALEF, PYDC1, PYGO1, RAB11A, RAB11FIP4, RAB2A, RABIF, RAC1, RAD51C, RALA, RAPGEF2, RARB, RASIP1, RASSF6, RBSN, REG1A, REG3A, RELA, RET, RGS4, RHBDD3, RIPK2, RNF2, RNF26, ROCK2, RORA, RORC, RPAIN, RPE65, RPL10, RPL11, RPS3, RTEL1, RUBCN, RUNX1, RUNX3, RYR1, RYR3, S100A9, SAMD4A, SARDH, SATB1, SCARB2, SCIN, SCN4B, SCP2, SELENON, SEMG2, SENP2, SERPINA1, SERPINB13, SERPINB4, SH3RF2, SHARPIN, SHC1, SHISA6, SIRT2, SLC1A2, SLC25A12, SLC25A4, SLC38A9, SLC7A7, SLMAP, SMAD6, SMARCD3, SMOC2, SNAP29, SNW1, SNX32, SOCS1, SOCS3, SORL1, SPAG17, SPAST, SPATA31A7, SPDEF, SPTBN1, SQLE, SRD5A1, SRF, SSH1, STAT5B, STK36, STOX1, STPG4, STX1A, STYX, SUPT20HL2, SVIP, SYK, SYN1, SYVN1, TAC1, TACR3, TAOK1, TAOK2, TAOK3, TBX3, TERF1, TFAP2B, TFRC, TGFA, TIFA, TLR3, TLR4, TMC4, TNF, TNFAIP3, TOMM70, TPR, TRAF6, TRAPPC9, TRIO, TRMT10C, TRPM2, TSC1, TSKU, TSLIG3A, TTC5, TUB, TXN, TYRO3, UBR1, UNC13A, USF1, USP15, USP32, USP46, USP7, UTP23, VANGL2, VIL1, VPS13D, WFDC10B, WNK2, WNT11, WNT2, WNT7A, WWTR1, YWHAE, ZBTB1, ZDHHC11B, ZFP36L2, ZMYND8
Column: bt-30-1-98-supple2.xlsx-GO_BP-Unnamed_256

Genes (507): ABCA1, ABCG1, ABHD4, ABL1, ACAN, ACHE, ACOD1, ACSF3, ACVR1B, ADAM15, ADGRE5, ADRA1A, ADRA1B, ADRB2, AFG2A, AGER, AGO3, AIMP2, AKR1B1, ALOX5, ANGPT1, ANKRD17, AOPEP, APEX1, APOA1, APOB, ARHGAP35, ARHGDIA, ARHGEF15, ARRB1, ARX, ATM, ATP1A3, ATP6V0D1, ATP6V1B2, ATP6V1E2, AURKA, AURKB, BAHD1, BAIAP3, BAK1, BARD1, BBS2, BBS7, BCL2A1, BCL6, BCR, BDNF, BHMT, BMP4, BMPER, BRAF, BTBD7, BTK, BTRC, C2CD3, C3AR1, C5, C9orf72, CACNA1B, CACNA1F, CADPS2, CAMK4, CARD9, CASP1, CASTOR1, CAV3, CBFA2T3, CBFB, CBX8, CCDC71L, CCL3, CCNB1, CCNJ, CCT3, CD14, CD276, CD36, CD47, CD74, CD81, CDC6, CDK5R1, CDT1, CEP135, CEP19, CLDN2, CLIP1, CPT2, CRB2, CREBRF, CRPPA, CRTAM, CST4, CTDP1, CTLA4, CTPS2, CUL4B, CXCL10, CXCL5, CYB5R1, CYP7A1, DAB2, DAPL1, DDT, DEFA3, DEFB124, DFFA, DHX36, DKK1, DLX1, DNAAF6, DNAH1, DNAH11, DNAJB2, DRC4, DRD3, DRD4, DVL3, DYRK2, EAF2, EDN1, EEF1A2, EEF2K, EFNB2, EFNB3, EGR3, EIF4E, ELN, ELOVL6, ENO1, EPAS1, EPO, ERBB2, EXOSC3, EXOSC7, EZH2, F2RL3, FBN2, FBXL15, FBXO31, FBXO5, FCGR2B, FCGR3A, FFAR1, FGF10, FGF13, FGFR3, FJX1, FKBP1A, FKBP1B, FLT4, FOS, FOXE3, FOXO3, FOXP1, FPR1, FSHB, FSHR, FTH1, FUT7, FUZ, FZD1, G6PD, GAB1, GABRG2, GABRR2, GAP43, GAPVD1, GAREM1, GAS2, GATA2, GATA3, GCNT3, GHRH, GINS4, GIT1, GNL1, GOLGA2, GPCPD1, GPER1, GPR173, GPR55, GRIA1, GRIA4, GRIN1, GRIN2D, GSK3A, GTF2B, GTF2IRD1, H1-2, H2AX, H3C2, HAS2, HBEGF, HDAC1, HES3, HLA-DPA1, HLA-G, HLX, HMX2, HNF1B, HNRNPH1, HNRNPU, HPGD, HPRT1, HRNR, HSPA1B, HTRA2, ID1, ID4, IFNA14, IFNG, IFT57, IFT88, IGF2R, IGFBP5, IL1B, IL1RN, IL2, IL7R, INKA1, INTS2, INTU, IRAK2, IREB2, IRGM, IRS2, ITCH, ITGB1, ITGB1BP1, ITK, JMJD6, JUP, KANSL3, KAT2A, KAT2B, KCNA7, KCND2, KDM1A, KDM2A, KICS2, KIF25, KIF5B, KLF4, KLHL12, KMT2E, KRTAP19-3, KRTAP5-6, LAMA2, LCP2, LEMD3, LEP, LEPR, LGALS3, LGMN, LHX1, LIG3, LYN, MAGEF1, MAP1LC3A, MAP3K7, MAP4, MAPK3, MAPK9, MAPKAP1, MAPRE3, MARK1, MAST2, MBIP, MBNL3, MCM3AP, MECP2, MFN2, MIF, MINAR1, MITF, MKS1, MMP14, MORC2, MPV17L2, MT-ND3, MTOR, MYH3, MYLK, MYO7A, MYOM1, NAB1, NALF2, NBL1, NCF1, NDUFB9, NDUFS4, NEFL, NEK10, NEURL1, NEXN, NFATC3, NFKB2, NKX6-2, NLE1, NLRP1, NME5, NOCT, NOTCH4, NPLOC4, NPPB, NPY, NR1D1, NR1H4, NR1I2, NRP2, NTN1, NTRK2, NTRK3, NUSAP1, ODAM, OGT, OPA1, OPRL1, OR10A4, OR1J1, OR2A1, OR52E4, OR9G4, ORM2, OSTN, OXT, OXTR, P2RX3, P2RY4, P4HB, PADI4, PAEP, PAK1, PARVG, PAX6, PDCL3, PDPK1, PDZD11, PELI1, PERP, PGR, PI3, PIGN, PIK3R1, PIK3R2, PINK1, PKD1, PKDCC, PKIA, PLA2G1B, PLA2G3, PLCB2, PLEKHF1, PLSCR2, PLXNB2, PML, PNP, PP2D1, PPARD, PPP1R7, PPP3R1, PPRC1, PRDX1, PRKAG2, PRKCG, PRKD2, PRKDC, PRMT2, PRMT6, PSAP, PSEN1, PSMA2, PSMC2, PSME1, PSMF1, PTEN, PTGER4, PTK2, PTP4A1, PTPRJ, PYCARD, RAB15, RAB34, RAB3A, RAB5A, RAC3, RAD51B, RAD9A, RAP1A, RAPGEF1, RARA, RASIP1, RBPJ, RC3H2, RELA, REST, RGS7, RHBDD3, RHOD, RINT1, RNF144B, RNF207, RNF216, RORA, ROS1, RPL10A, RPL11, RPL12, RPL24, RPS6KA4, RPS6KB1, S100A12, S100A8, S1PR1, SACK1D, SARS2, SASH1, SCN5A, SCO1, SELENOS, SEMA3D, SEMA7A, SERPINA10, SERPINA9, SERPINE2, SETD6, SETX, SFN, SHANK2, SHANK3, SHH, SHROOM4, SIN3A, SLAMF7, SLC10A6, SLC30A8, SLC36A2, SLC39A5, SLC6A3, SLC7A6, SLC8A1, SLF2, SMAD4, SMAD7, SMC3, SMO, SOS1, SOX2, SOX6, SPATA31A6, SPTBN2, SRC, SRD5A1, SREBF1, ST8SIA6, STAP1, STIM2, STING1, STK35, STXBP1, STXBP5L, SUPT6H, SVIP, SYN2, TAB2, TAB3, TBC1D25, TBC1D9B, TBX2, TEC, TERF2, TGFB1, TGFB2, TLR4, TLR5, TLR7, TNFRSF8, TP53BP1, TRH, TRIM27, TRIM67, TSC2, TSEN2, TULP1, TULP3, TWF1, TWSG1, TXNRD1, UCHL1, UPB1, USP1, USP26, USP33, VPS37B, WBP11, WNT2B, WNT3, WNT5A, WNT7B, ZBTB49, ZDHHC17, ZFPM1, ZFYVE26, ZNF385A, ZNF675
Column: bt-30-1-98-supple2.xlsx-GO_BP-Unnamed_257

Paper: PMC8724844 (part 81 of 138)
